Paper: PMC13336048
Gene lists read by software from the paper's tables and supplementary files (Rummagene). Names were converted to human gene symbols, whatever the organism studied; row order is not kept.

Column: ADVS-9999-e75874-s001.docx-11-Proteins; ADVS-13-e75874-s001.docx-11-Proteins
Genes (20): DNER CDCP1 ITGAM OMG TNFRSF10A SERPINH1 OGN GDF15 IL15 CPM PLIN3 BNIP3L DTNB FOLR2 ANGPT2 CLEC4D CCL15 APOL1 IFI30 MMP12
